Source: Rummagene, which extracts columns of genes from supplementary tables. Genes are given as human symbols even where the study used another organism, and not in the table's order.

Genes (15): AKT3, BCL2L11, ELAVL4, HSP90AA1, NRAS, PIK3C2B, PIK3C3, PIK3R3, PRKCA, PRKCB, PTK2, PTK2B, RRAS, SHC1, SOS2
Column: 1753-6561-5-S9-S2.nxml--Gene
Caption: by 51 SNPs in 15 genes with 1–24 functional variants per gene (see Table **3**)  Effects on disease liabilityAKT3BCL2L11ELAVL4HSP90AA1NRASPIK3C2BPIK3C3PIK3R3PRKCAPRKCB1PTK2PTK2BRRASSHC1SOS2

Paper: PMC3287854
